Paper: PMC9374762
Source: Rummagene, which extracts columns of genes from supplementary tables. Genes are given as human symbols even where the study used another organism, and not in the table's order.

Column: 41420_2022_1151_MOESM18_ESM.xlsx-potential_targets-Target
Caption: qPCR raw data
Genes (10): FOXO3, FTO, GNB1, INSR, ITGAV, OSMR, PDK1, PKN2, SOS1, VEGFA

Column: 41420_2022_1151_MOESM19_ESM.xlsx-siFTO-Unnamed_0
Caption: WB densities
Genes (9): AKT1, CCND1, CDK4, FTO, GAPDH, MMP2, MMP9, PDK1, SNAI1

Column: 41420_2022_1151_MOESM19_ESM.xlsx-oeYTHDF2-Unnamed_0
Caption: WB densities
Genes (7): AKT1, CDK4, GAPDH, MMP9, PDK1, SNAI1, YTHDF2

Column: 41420_2022_1151_MOESM19_ESM.xlsx-siPDK1-Unnamed_0
Caption: WB densities
Genes (5): AKT1, CDK4, GAPDH, MMP9, PDK1
